Gene lists read by software from the paper's tables and supplementary files (Rummagene). Names were converted to human gene symbols, whatever the organism studied; row order is not kept.

Genes (9): CRYAB, CRYBA1, CRYBB2, CRYGS, CRYBB1, SCEL, HKDC1, CRYAA, MUC16
Column: biomedicines-12-02053.nxml-Table_5-Symbol

Paper: PMC11428929
